Paper: PMC10833091
Source: Rummagene, which extracts columns of genes from supplementary tables. Genes are given as human symbols even where the study used another organism, and not in the table's order.

Column: v319.xml-Table_2-Participant
Genes (9): C3, C6, C2, C4A, SUPT20H, C12orf57, C5, C7, C9
